Paper: PMC8709578 (part 3 of 7)
Source: Rummagene, which extracts columns of genes from supplementary tables. Genes are given as human symbols even where the study used another organism, and not in the table's order.

Column: elife-69843-supp2.xlsx-HSF1_KO_2_Ctr-Nearest_Ensembl
Genes (2085): AACS ABCA1 ABCA12 ABCA13 ABCC1 ABCC3 ABCC6 ABCC8 ABCD4 ABCF2 ABCF3 ABCG1 ABCG2 ABHD11 ABHD12B ABLIM2 ABR ABTB1 ACIN1 ACKR3 ACOXL ACSF3 ACSL6 ACTB ACTL6A ACTR3B ACVR1B ADAM12 ADAM17 ADAM21 ADAMTS17 ADAMTS18 ADAMTS20 ADAMTS7 ADAMTSL5 ADAR ADARB1 ADARB2 ADAT2 ADCY1 ADCY2 ADCY8 ADCY9 ADCYAP1 ADCYAP1R1 ADGB ADGRA1 ADGRB1 ADGRE3 ADGRG6 ADGRL1 ADH6 ADNP ADPGK ADRA2A ADRA2C ADRB1 ADRM1 AFF3 AGAP3 AGO2 AGPAT3 AGR3 AGTR2 AHRR AICDA AKAP1 AKAP11 AKAP8L AKNA ALDH16A1 ALDH1L1 ALDH4A1 ALDH7A1 ALG2 ALK ALKAL2 ALKBH5 ALLC ALPK3 AMBP AMER3 AMN AMZ2 ANGPT1 ANGPTL2 ANK3 ANKAR ANKFN1 ANKFY1 ANKHD1 ANKMY1 ANKRD24 ANKRD30A ANKRD30BL ANKRD33B ANKS1A ANKS1B ANO1 ANO2 ANO4 AOPEP AP1B1 AP3B1 AP3D1 APMAP APOB APOC1 AQP2 AQP8 ARC ARF1 ARFGEF2 ARG1 ARHGAP1 ARHGAP18 ARHGAP22 ARHGAP27 ARHGAP39 ARHGAP40 ARHGAP5 ARHGEF10L ARHGEF18 ARHGEF19 ARHGEF26 ARHGEF28 ARHGEF37 ARL1 ARL17A ARL3 ARL6IP1 ARMC2 ARMC8 ARNT2 ARRDC3 ARSG ART1 ASAP2 ASB13 ASB7 ASMTL ASNS ASPG ASS1 ASTN2 ATG13 ATG16L1 ATOH7 ATP11A ATP2A3 ATP2B2 ATP2B4 ATP2C2 ATP5MC1 ATP5ME ATP5MG ATP6AP2 ATP6V0A4 ATP9A ATP9B ATRAID ATRNL1 ATXN1 ATXN7L1 ATXN7L3 AURKA AURKAIP1 AURKB AXIN2 AXL AZIN1 B3GALT4 B3GNT6 BARHL1 BBS9 BCAM BCAS4 BCL11B BCL6B BCO1 BDH1 BDKRB2 BEGAIN BEST2 BEST3 BFSP1 BHLHA15 BICD1 BIRC7 BMPR1B BMPR2 BPI BPIFB4 BRD3 BRINP1 BRPF1 BSPRY BSX BTBD6 BTRC BUB3 C11orf24 C12orf57 C14orf180 C17orf58 C17orf67 C19orf12 C19orf81 C1QL1 C1QTNF4 C21orf58 C2CD4C C5orf22 C5orf47 C6orf118 C7orf33 C8orf33 C8orf89 C9orf57 CA10 CAAP1 CABLES1 CABLES2 CABP1 CABP2 CACNA1A CACNA1E CACNA1I CACNG3 CACNG4 CACNG5 CADM4 CADPS CALB1 CALCR CALM2 CALN1 CAMK1G CAMSAP1 CAMSAP3 CAMTA1 CAPN12 CAPN13 CARHSP1 CASP14 CASZ1 CATIP CATSPERQ CBFA2T3 CBLN4 CBS CCDC102B CCDC141 CCDC166 CCDC182 CCDC188 CCDC196 CCDC42 CCDC71L CCDC74A CCDC90B CCDC92 CCNE1 CCNL1 CCT8L2 CD160 CD248 CD276 CD300LB CD5 CD79B CD9 CDC25B CDC25C CDC42EP2 CDC42SE2 CDCA4 CDCA7L CDH1 CDH12 CDH17 CDH18 CDH22 CDH26 CDH4 CDH5 CDH9 CDK18 CDK5RAP2 CDK5RAP3 CDRT15L2 CDYL2 CEBPG CELF5 CELSR1 CELSR2 CENPP CEP135 CEP15 CEP164 CEP170B CEP19 CEP290 CEP44 CEP89 CERS4 CFAP184 CFAP418 CFAP54 CFL2 CGGBP1 CHAC2 CHD6 CHD8 CHIT1 CHMP6 CHN1 CHPT1 CHRAC1 CHRM1 CHRNA4 CHST8 CHSY1 CIC CIITA CIMAP1A CIMIP1 CIT CIZ1 CLDN18 CLDN23 CLEC14A CLEC2A CLIC1 CLMN CLNK CLPTM1L CLRN1 CLSTN2 CLTC CLVS2 CLXN CMKLR1 CMSS1 CMTR2 CNBD1 CNNM4 CNOT3 CNTN1 CNTN2 CNTN4 CNTN6 CNTNAP5 CNTRL COG2 COG6 COG7 COL15A1 COL18A1 COL20A1 COL22A1 COL23A1 COL26A1 COL27A1 COL2A1 COL4A4 COL5A1 COL5A3 COL6A2 COL6A3 COMP COQ4 COQ8A COQ8B CORO2B COX4I1 COX6A1 COX6C COX8A COXFA4 CPAMD8 CPEB1 CPM CPNE7 CPNE9 CPT1C CPZ CRB2 CREBL2 CRIM1 CRLF1 CRLF2 CROCC CRTAM CRX CRYBB3 CSDC2 CSMD3 CST1 CST4 CST6 CST7 CT83 CTCFL CTDP1 CTDSP2 CTIF CTNND2 CTNS CTSD CUEDC1 CUL4A CUX1 CUX2 CWH43 CXCR4 CYB561 CYBC1 CYP11A1 CYP11B2 CYP1B1 CYP26B1 CYP2E1 CYP2J2 CYP4F3 CYP4F8 CYP7A1 CYRIA CYRIB CYS1 DAB2IP DAGLA DAOA DAP DAPK1 DBN1 DCAF4L2 DCAF7 DCAKD DCLRE1A DCSTAMP DCUN1D1 DDAH2 DDX18 DDX51 DDX56 DDX60 DECR1 DEFA5 DEFB115 DEK DENND1A DENND1B DENND3 DEPDC1B DERL1 DET1 DGKD DGKG DGKZ DHCR7 DHFR DHTKD1 DICER1 DIO3 DIP2C DLEC1 DLG5 DLGAP1 DLX6 DMAC1 DMRT2 DNAH14 DNAH17 DNAH5 DNAI1 DNAJB6 DNAJB8 DNAJC18 DOCK10 DOCK2 DOCK5 DOK1 DPEP1 DPF3 DPH7 DPM2 DPP6 DPP8 DPY19L1 DPY19L4 DPY30 DPYSL2 DRC7 DRD1 DROSHA DSCAML1 DTNBP1 DUSP1 DUSP26 DUSP5 DUSP8 DVL2 DYNLRB2 DYRK1A DYSF E2F3 E2F6 E2F7 EAPP EBAG9 EBF2 EDEM3 EDN2 EDN3 EEF1A2 EEF2K EEF2KMT EEIG1 EFCC1 EFR3A EGLN3 EGR3 EHD2 EHHADH EHMT1 EIF4A2 EIF4G1 EIF4G3 EIPR1 ELF4 ELFN1 ELN ELOB ELP1 ELP3 EMC10 EMILIN3 EML1 EML5 EMX1 ENG ENOX1 ENSA ENTPD2 EPB41L4B EPHA2 EPHA6 EPHA7 EPPK1 EPS15L1 EPX ERCC4 ERCC6L2 ERMP1 ESR1 ESRP1 ESRRA ESRRG ETFB ETV3 EVC EVC2 EVL EXD3 EXOC3L4 EXOC7 EXOSC8 EYA4 EZH2 F13B F2R F2RL1 FADD FAM110C FAM120C FAM124B FAM135B FAM153A FAM168A FAM181A FAM209B FAM20C FAM222A FAM241B FAM3C FAM53A FAM78B FAM91A1 FASN FASTKD4 FBH1 FBL FBLN2 FBRSL1 FBXL5 FBXL7 FBXO11 FBXO17 FBXO21 FBXO27 FBXO46 FBXW11 FBXW2 FCGR2A FCRL4 FCRL6 FEZF2 FFAR4 FGD2 FGF13 FGF18 FGF9 FGG FHOD3 FIBCD1 FILIP1L FIMP1 FKBP4 FLRT1 FLT4 FMN2 FNDC11 FNDC3B FOSL2 FOXD4L5 FOXI1 FOXI2 FOXK1 FOXL1 FOXN3 FRG2B FRMD1 FRMD4B FRZB FSCB FSCN2 FSD1L FSHB FSHR FTCD FTMT FXYD2 FXYD3 FZD7 G2E3 GABBR2 GABRG2 GABRP GADD45A GADL1 GALK1 GALNT3 GALNT4 GALNT7 GALNT9 GALP GANAB GARIN6 GARS1 GAS6 GATA3 GATA4 GATA5 GATA6 GATAD2B GATD3 GBE1 GCKR GCLC GDF6 GDPD4 GET4 GGCT GHRHR GLB1L2 GLDN GLI1 GLI2 GLRX GLRX3 GLYATL3 GMEB2 GMPPA GMPR GMPR2 GNA12 GNAS GOLM1 GOLT1A GOSR2 GP2 GP6 GPAA1 GPAT2 GPHB5 GPHRA GPIHBP1 GPR17 GPR39 GPR4 GPR68 GPRC5B GPRIN1 GPSM1 GRAMD4 GRB14 GREB1 GREB1L GRHL2 GRHL3 GRIA1 GRID1 GRIK2 GRIK3 GRIN1 GRIN2A GRIP1 GRK2 GRM1 GRM3 GSE1 GSG1L GTF2A1 GTF2IRD1 GUCA1A GUCY1A2 GYPC GZMB H3-3B H3C13 H4C2 H4C5 HAO1 HAS2 HBEGF HBP1 HCK HCRTR2 HDC HDDC2 HECA HECTD1 HECTD4 HECW2 HELZ HEMK1 HERC6 HES1 HEY1 HHIPL1 HHIPL2 HHLA1 HINT1 HIPK3 HK3 HLA-DRA HMCN2 HMGCS2 HNF1A HNMT HNRNPAB HOMER3 HPCAL1 HRC HS3ST2 HS3ST4 HS3ST5 HS6ST1 HS6ST2 HSD11B1L HSD17B3 HSH2D HSPB1 HSPB8 HTRA3 HVCN1 HYDIN ICA1 ICAM2 IER2 IER3 IFRD1 IFT88 IGF1 IGF1R IGFBP4 IGFN1 IGHMBP2 IGSF3 IL10 IL11 IL12RB1 IL15RA IL17D IL17F IL17REL IL20 IL21R IL24 IL33R IL34 IL4R IL7 INAVA INF2 INHBB INMT INPP4B INPP5A INSIG1 INSM1 IPCEF1 IPO5 IQGAP2 IQSEC1 IQSEC3 IRAK3 IRF2BPL IRF4 IRX1 IRX2 ISYNA1 ITGA10 ITGAX ITIH2 ITPKB ITPR3 ITSN2 IWS1 JAK3 JAKMIP1 JARID2 JPH1 JPH2 JPH3 JRK KALRN KANK1 KANSL3 KARS1 KASH5 KAT14 KATNB1 KAZN KBTBD11 KBTBD8 KCMF1 KCNA2 KCNC2 KCNC3 KCND2 KCNE4 KCNF1 KCNG1 KCNH6 KCNH8 KCNIP1 KCNJ12 KCNJ15 KCNJ18 KCNK13 KCNK2 KCNK9 KCNQ1 KCNQ2 KCNS3 KCNT1 KCNV1 KCTD15 KCTD17 KCTD3 KDM2B KDM4B KDM4C KDM6B KDM8 KHDRBS2 KHDRBS3 KIAA0319 KIAA0319L KIAA0513 KIAA1671 KIAA2013 KIDINS220 KIF12 KIF13A KIF14 KIF16B KIF17 KIF21B KIF26A KIF26B KIF2B KLF11 KLF2 KLF4 KLF6 KLHDC3 KLHDC4 KLHL29 KLHL38 KLK1 KLK10 KLK12 KLK2 KLK5 KNDC1 KRABD3 KREMEN1 KRT14 KRT18 KRT71 KRT77 KRT8 KRT80 KRT82 KRTAP5-11 KRTDAP KSR2 LAMA5 LAMB4 LAPTM4A LATS2 LBH LCE5A LCN12 LCN6 LDLRAD3 LDLRAD4 LEO1 LEP LFNG LGALS4 LGALS7 LGI4 LGMN LGR6 LHCGR LHPP LHX3 LHX6 LILRA4 LIMK1 LINGO1 LMBRD1 LMCD1 LMF1 LMTK3 LMX1B LOC102724652 LORICRIN LOXHD1 LRATD2 LRFN4 LRFN5 LRP5 LRP8 LRRC17 LRRC27 LRRC37A3 LRRC4C LRRC74A LRRK1 LRRK2 LRRN3 LSM14A LSM14B LTA LTBP3 LY6D LY6H LYPD6 LYSMD1 MAB21L4 MACROD2 MACROH2A2 MAD1L1 MAEA MAF MAGEF1 MAN2B2 MAP2K3 MAP3K14 MAP7 MAPK11 MAPK13 MAPK15 MAPRE2 MARCHF1 MARCHF10 MARCHF9 MARVELD1 MARVELD3 MASP2 MATCAP2 MATN2 MAVS MBL2 MBP MBTPS1 MC1R MC5R MCF2L MCFD2 MCM5 MCTP2 MCUB MDGA1 MDM4 ME3 MEAK7 MECOM MED13 MED16 MED27 MED30 MED9 MEF2A MEI4 MEIS3 MEMO1 MEP1A MEP1B MEPCE MESD METRNL METTL22 MEX3B MEX3D MGAT1 MGAT5B MGLL MICAL3 MICALL2 MINAR1 MINDY4 MINK1 MIPOL1 MISP MKLN1 MLC1 MLPH MMD MMEL1 MMP14 MMP16 MMP17 MMP8 MMRN1 MN1 MOB4 MOK MON2 MORC3 MORF4L1 MORN5 MPC1 MPO MPP3 MPPED2 MRAP2 MRC2 MREG MRGPRF MROH1 MROH5 MRPL14 MRPL21 MRPL28 MRPL4 MRPL46 MRPS33 MS4A8 MSANTD3 MSH2 MSI2 MSX2 MTERF1 MTHFD1 MTIF3 MTMR11 MTNR1B MTSS1 MUC12 MUC20 MUC3A MUC4 MUC5B MUC6 MVK MXD4 MYB MYBPC2 MYBPC3 MYC MYEOV MYH10 MYH14 MYH7 MYL10 MYL12A MYL6 MYLIP MYLK MYO15B MYO18B MYO1G MYO1H MYO5A MYO7A MYO7B MYOF MYT1 MYT1L N4BP3 NAA35 NAA60 NAB2 NAIF1 NAT9 NATD1 NAV1 NBN NBPF15 NCALD NCAPG2 NCBP1 NCK2 NCKAP5 NCOR2 NDNF NDRG1 NDUFA10 NDUFS8 NECAB1 NECAB2 NECTIN1 NEDD1 NEDD9 NEFM NEK7 NELFCD NELL2 NEU4 NFASC NFATC2 NFE2L1 NGEF NHLH2 NHLRC3 NIBAN2 NID1 NIFK NINL NIPBL NKAIN4 NKG7 NKX1-1 NLGN4X NLRC3 NLRP1 NMNAT2 NNAT NOC4L NOG NOL11 NOL3 NOP56 NOS1 NOS3 NOTCH2 NOXRED1 NPAS1 NPAS4 NPIPA7 NPSR1 NPTX1 NPTX2 NR1H2 NR2F2 NR5A1 NR5A2 NR6A1 NRGN NRIP1 NRSN1 NRXN1 NRXN2 NRXN3 NSG2 NSMCE3 NSMF NT5C1B NT5C2 NTAQ1 NTF3 NTMT1 NTN5 NTNG1 NTRK3 NTSR2 NUAK1 NUBP1 NUBPL NUCB1 NUCKS1 NUDCD1 NUDT14 NUP210 NUP62 NWD1 NXN NXNL2 NXPH1 NXT1 NYNRIN OAZ2 OBP2B ODAD1 ODF1 OGDH OLFM1 OLFML3 OMG ONECUT1 OPA3 OPCML OPN1LW OPRK1 OPTC OR11H1 OR11H12 OR1F1 OR1N1 OR2AT4 OR4K5 OR6C75 OR7C1 OSR1 OTOF OTOP1 OTOS OTUB1 OTUD3 OVCA2 OVOL2 OXR1 P2RY6 PABPC1 PACSIN1 PAEP PAK1 PALM PALM2AKAP2 PALS2 PAM16 PANK2 PANX2 PAPPA PAQR5 PARD6G PARP10 PARP12 PARP8 PARVB PARVG PAX1 PAX2 PAX4 PBX3 PCARE PCBP1 PCGF3 PCLO PCMTD1 PCMTD2 PCNX1 PCOLCE PCP4 PCSK2 PCSK6 PDCD6IP PDE10A PDE1C PDE2A PDE4DIP PDE6B PDE9A PDGFA PDGFC PDIA2 PDIA5 PDK4 PDP1 PDPR PDZRN4 PEAK1 PERM1 PFKFB3 PFKL PGAM5 PGAP1 PGAP6 PGLYRP4 PGM2L1 PGPEP1L PHACTR3 PHOSPHO1 PHYKPL PIAS4 PIGG PIGU PIK3AP1 PIK3R6 PILRA PIMREG PIP5KL1 PITPNM1 PITRM1 PIWIL1 PKD1L2 PKHD1 PKIB PKP1 PKP2 PLA2G10 PLAAT5 PLB1 PLBD2 PLCG2 PLCL1 PLD4 PLEKHG1 PLEKHG4B PLEKHG7 PLEKHM2 PLOD2 PLXNA4 PLXNC1 PM20D1 PMEPA1 PMFBP1 PMP2 PNPLA1 PNPLA4 PNPLA7 PODNL1 POGZ POLA2 POLD1 POLE3 POLL POLR2A POLR2J POLR2K POMT2 POP1 POTEG POTEH POU2F2 PPARD PPDPF PPIC PPIP5K2 PPM1K PPP1R13L PPP1R17 PPP1R21 PPP1R37 PPP1R9A PPP2R2B PPP2R2C PPP2R3A PPP2R5C PPP4R4 PPP5C PPP6R3 PRCP PRDX4 PRELID2 PRELID3B PRELP PREX1 PRG4 PRICKLE2 PRIM2 PRIMA1 PRKAG2 PRKAR1B PRKAR2B PRKCB PRKCE PRKCQ PRKG1 PRKX PRLH PRLR PRMT2 PRMT2IP PRMT6 PROSER2 PRPF3 PRPSAP2 PRR12 PRR16 PRR5L PRR7 PRSS23 PRSS38 PRSS48 PRTN3 PSAP PSAT1 PSD2 PSD3 PSEN1 PSMB1 PSMB7 PSMC3 PSMC5 PSMD14 PSME4 PSMG1 PSTPIP1 PTCHD4 PTEN PTGER2 PTGFR PTGIS PTGR1 PTGS1 PTK2 PTN PTP4A3 PTPN1 PTPRC PTPRD PTPRG PTPRQ PTPRS PTRH2 PUS1 PVALB PWWP2A PXDN PXYLP1 PYCR1 QPCT QTGAL RAB11FIP3 RAB29 RAB37 RAB44 RAD51AP2 RAD51B RAET1L RALBP1 RALGAPA2 RANBP17 RAP1GAP RAP1GAP2 RAPGEF3 RAPGEF4 RAPGEF6 RAPGEFL1 RARA RARB RASA3 RASA4 RASA4B RASD2 RASEF RASGRF1 RAX2 RBBP6 RBFOX1 RBFOX3 RBL1 RBM19 RBM38 RBM4 RBMS2 RBSN RDH14 REDIC1 RFTN1 RFX2 RFXAP RGMA RGPD5 RGS10 RGS3 RGS9 RHPN1 RIIAD1 RIMBP2 RIMS2 RIN2 RIN3 RIOX2 RIPK2 RIPK4 RIPOR2 RIPOR3 RNASE1 RNASE12 RNASE4 RNASET2 RND3 RNF130 RNF182 RNF19A RNF213 RNF217 RNF4 RNF43 RNFT2 RNPS1 ROPN1L RPA4 RPE RPEL1 RPH3AL RPL26 RPL32 RPL39L RPS15A RPS21 RPS26 RPS29 RPS9 RPTN RPTOR RRAS RSBN1 RSPH1 RSPO4 RTN1 RTP1 RUMY3 RUNX2 RUSC1 RYR1 S100A13 S100G SACS SALL2 SAMD5 SAMD7 SARDH SART1 SBK2 SBK3 SBNO2 SBSPON SCAF4 SCAF8 SCAMP3 SCAMP5 SCARA5 SCARB1 SCGB3A1 SCIMP SCN8A SCNN1A SCNN1G SCPEP1 SDC2 SDC4 SDK1 SDK2 SDS SEC14L1 SEC14L3 SECISBP2 SEL1L3 SEMA3A SEMA3C SEMA3D SEMA4D SEMA6B SEPTIN10 SEPTIN8 SEPTIN9 SERINC2 SERPINA12 SERPINA9 SERPINB1 SERPINE1 SERPINI2 SET SETD1A SFMBT2 SFSWAP SFXN5 SGK1 SGSM1 SH2B2 SH2D1A SH3YL1 SHANK2 SHC2 SHC3 SHISAL1 SHTN1 SIGLEC12 SIGLEC15 SIL1 SIM1 SIN3A SIN3B SIRT4 SIRT5 SLC12A2 SLC12A5 SLC12A7 SLC13A5 SLC19A1 SLC22A12 SLC24A3 SLC25A24 SLC26A5 SLC26A7 SLC26A9 SLC27A4 SLC28A3 SLC2A1 SLC2A10 SLC33A1 SLC35B3 SLC35F3 SLC35F4 SLC35H1 SLC37A3 SLC38A1 SLC38A8 SLC40A1 SLC41A1 SLC41A3 SLC44A4 SLC45A1 SLC45A3 SLC46A2 SLC50A1 SLC6A15 SLC6A19 SLC6A3 SLC6A6 SLC71A2 SLC7A13 SLC7A8 SLC7A9 SLC9A3 SLC9C2 SLCO3A1 SLIT1 SLURP1 SMAD3 SMARCD2 SMARCD3 SMC6 SMG5 SMOC2 SMOX SMPD2 SMURF1 SNAI1 SNAP91 SNAPC4 SNED1 SNN SNTB1 SNTG2 SNW1 SNX16 SNX24 SNX25 SNX29 SOAT2 SOBP SOCS1 SORBS2 SORCS2 SOX11 SOX13 SOX5 SOX8 SOX9 SP7 SPACDR SPATA2 SPATA3 SPATA31D4 SPATA33 SPDEF SPEF1 SPI1 SPIN1 SPINK4 SPNS3 SPPL2B SPRED2 SPRR4 SPRY3 SPTLC1 SQLE SRGAP1 SRI SRL SRP14 SRRM4 SRSF5 SSH2 ST8SIA2 STAB2 STAG1 STAP2 STAT1 STC2 STK10 STMN2 STMND1 STPG4 STRBP STRIT1 STX2 STX8 STXBP6 STYX SUDS3 SULF2 SULT2B1 SUMO1 SUN1 SUN2 SUPT4H1 SURF1 SURF4 SV2A SV2B SVIL SYBU SYCE1 SYCP2 SYN2 SYN3 SYNDIG1 SYNE2 SYNE3 SYNGAP1 SYNJ2 SYNM SYNPR SYT1 SYT12 SYT2 SYT6 SYT8 TACO1 TAF1B TAF4 TAFA3 TAFA5 TANC2 TAPBP TARS1 TATDN2 TAX1BP1 TBC1D13 TBC1D16 TBC1D2 TBC1D22A TBC1D3E TBCC TBKBP1 TBL1XR1 TBL2 TBX21 TBX5 TBXAS1 TCEA2 TCERG1L TCF20 TCF25 TCF7 TCF7L1 TCF7L2 TCFL5 TCP11 TDRD7 TDRKH TEAD1 TEC TECPR1 TECTA TEDC1 TELO2 TERT TET3 TEX2 TEX29 TEX47 TEX9 TFAP2C TFAP2D TFCP2L1 TFEB TFEC TFF1 TFPI TFR2 TGFA TGFBR1 THAP2 THBS2 THEM5 THOC5 THOC6 THOC7 THPO TIGD4 TIMELESS TIMP3 TINAG TIPARP TJP1 TLE1 TLE3 TLE4 TM6SF1 TM7SF2 TMC2 TMC6 TMCO4 TMEM100 TMEM102 TMEM119 TMEM120B TMEM121 TMEM130 TMEM132B TMEM132D TMEM14A TMEM164 TMEM174 TMEM200A TMEM217 TMEM250 TMEM270 TMEM38B TMEM63A TMEM72 TMEM81 TMIGD3 TMPRSS2 TNFAIP2 TNFRSF6B TNFRSF8 TNFSF12-TNFSF13 TNIK TNIP3 TNNI1 TNPO2 TNR TNRC18 TNS3 TOB1 TOM1L1 TOMM40 TOP6BL TOR1A TOR1B TOR4A TOX2 TP53TG3 TP53TG3C TPBG TPBGL TPD52L1 TPO TPPP TPSD1 TPTE TRAF1 TRAPPC12 TRAPPC9 TRARG1 TRERF1 TRIB1 TRIB2 TRIM2 TRIM32 TRIM33 TRIM55 TRIO TRPC4 TRPM2 TRPM4 TRPM7 TRPS1 TRPV3 TRPV4 TSC22D3 TSEN15 TSEN54 TSG101 TSHZ2 TSHZ3 TSKU TSLIG3B TSNARE1 TSPAN12 TSPAN17 TSPYL5 TTC8 TTC9B TTN TUBA3C TUBB2A TUBB2B TUBB3 TUBB8 TVP23B TWIST2 TXLNG TYK2 UBA52 UBASH3A UBB UBE2I UBE2K UBE2M UBE2V1 UBE3C UBL3 UBXN2B UCK1 UCKL1 UCP3 UNC5A UNC93B1 URI1 UROC1 USH2A USP13 USP17L17 USP17L27 USP29 USP31 USP34 USP43 USP50 UTS2 UVSSA VAC14 VAMP3 VAPA VAT1L VAV1 VAV2 VCX VCX2 VCX3B VGLL3 VGLL4 VIPR2 VMP1 VPS13B VPS35L VPS37A VPS53 VPS72 VRK1 VSTM2B VWA5B1 VWC2L WASF3 WASHC5 WBP2 WDR35 WDR45B WDR49 WDR5 WDR72 WDR73 WDR74 WDR75 WDSUB1 WFDC1 WFDC3 WIPF3 WIZ WNT11 WNT3A WNT7B WRAP53 WSCD1 WSCD2 WTAP WWC1 WWOX XBP1 XCL1 XPO6 XRCC3 XYLT1 XYLT2 YBEY YPEL2 YPEL3 YWHAQ YWHAZ ZAN ZAP70 ZAR1L ZBBX ZBED1 ZBP1 ZBTB18 ZBTB37 ZBTB45 ZBTB7A ZBTB9 ZC3H11A ZC3H11D ZC3H14 ZC3H18 ZC3H6 ZC3H7A ZCCHC14 ZDHHC11 ZDHHC12 ZDHHC22 ZDHHC23 ZDHHC7 ZFAND6 ZFAT ZFP36L1 ZFP36L2 ZFP37 ZFP64 ZFPM2 ZFTRAF1 ZG16B ZHX2 ZMYM5 ZNF16 ZNF185 ZNF229 ZNF254 ZNF285 ZNF292 ZNF347 ZNF367 ZNF397 ZNF414 ZNF423 ZNF462 ZNF467 ZNF469 ZNF486 ZNF516 ZNF536 ZNF563 ZNF572 ZNF592 ZNF595 ZNF596 ZNF618 ZNF652 ZNF687 ZNF700 ZNF704 ZNF707 ZNF710 ZNF716 ZNF717 ZNF747 ZNF786 ZNF787 ZNF831 ZNF92 ZNRF1 ZSWIM4

Column: elife-69843-supp2.xlsx-HSF1_KO_2_Ctr-Gene_Name
Genes (2273): AACS AARD ABCA1 ABCA12 ABCA13 ABCC1 ABCC3 ABCC6 ABCC8 ABCD4 ABCF2 ABCF3 ABCG1 ABCG2 ABHD11 ABHD12B ABLIM2 ABR ABTB1 ACER2 ACIN1 ACKR3 ACOXL ACP6 ACSF3 ACTB ACTL6A ACTL7B ACTN4 ACTR3B ACVR1B ADAM12 ADAM17 ADAM21 ADAMTS17 ADAMTS18 ADAMTS20 ADAMTS7 ADAMTSL5 ADAR ADARB1 ADARB2 ADAT2 ADCY1 ADCY2 ADCY8 ADCY9 ADCYAP1 ADCYAP1R1 ADGB ADGRA1 ADGRB1 ADGRE3 ADGRG6 ADGRL1 ADH6 ADNP ADORA3 ADPGK ADRA2A ADRA2C ADRB1 ADRM1 AFF3 AGAP3 AGK AGO2 AGPAT3 AGR3 AGTR2 AHRR AICDA AKAP1 AKAP11 AKAP6 AKAP8L AKNA ALDH16A1 ALDH1L1 ALDH4A1 ALDH7A1 ALG2 ALK ALKAL2 ALKBH5 ALLC ALPK3 AMBP AMER3 AMN AMZ2 ANGPT1 ANGPTL2 ANK3 ANKAR ANKFN1 ANKFY1 ANKHD1 ANKMY1 ANKRD24 ANKRD30A ANKRD30BL ANKRD33B ANKRD45 ANKRD60 ANKS1A ANKS1B ANO1 ANO2 ANO4 AOPEP AP1B1 AP3B1 AP3D1 APMAP APOB APOC1 AQP2 AQP8 ARC ARF1 ARFGEF2 ARG1 ARHGAP1 ARHGAP18 ARHGAP22 ARHGAP27 ARHGAP39 ARHGAP40 ARHGAP5 ARHGEF10L ARHGEF18 ARHGEF19 ARHGEF26 ARHGEF28 ARHGEF37 ARL1 ARL17A ARL3 ARL6IP1 ARMC2 ARMC8 ARMH4 ARNT2 ARRDC3 ARSG ART1 ASAP2 ASB13 ASB7 ASMTL ASNS ASPG ASS1 ASTN2 ATG13 ATG16L1 ATOH7 ATP11A ATP2A3 ATP2B2 ATP2B4 ATP2C2 ATP5F1E ATP5MC1 ATP5ME ATP5MG ATP6AP2 ATP6V0A4 ATP6V1G1 ATP9A ATP9B ATRAID ATRNL1 ATXN1 ATXN7L1 ATXN7L3 ATXN7L3B AURKA AURKAIP1 AURKB AXIN2 AXL AZIN1 B3GALT4 B3GAT2 B3GNT6 BAGE BAGE4 BARHL1 BBS9 BCAM BCAS4 BCL11B BCL2 BCL6B BCO1 BDH1 BDKRB2 BEGAIN BEST2 BEST3 BFSP1 BHLHA15 BHLHE40 BICD1 BIRC7 BMPR1B BMPR2 BPI BPIFB4 BRD3 BRINP1 BRPF1 BSPRY BSX BTBD6 BTRC BUB3 C11orf24 C12orf57 C14orf132 C14orf180 C16orf82 C17orf58 C17orf67 C19orf12 C19orf81 C1QL1 C1QTNF4 C20orf203 C21orf58 C2CD4C C5orf22 C5orf47 C6orf118 C7orf33 C8orf33 C8orf89 C9orf57 CA10 CAAP1 CABLES1 CABLES2 CABP1 CABP2 CACNA1A CACNA1E CACNA1I CACNG3 CACNG4 CACNG5 CADM4 CADPS CALB1 CALCR CALM2 CALN1 CAMK1G CAMSAP1 CAMSAP3 CAMTA1 CAPN12 CAPN13 CARHSP1 CASP14 CASZ1 CATIP CATSPERQ CBFA2T3 CBLN4 CBS CCDC102B CCDC141 CCDC166 CCDC182 CCDC188 CCDC196 CCDC200 CCDC42 CCDC71L CCDC74A CCDC85C CCDC90B CCDC92 CCL24 CCN4 CCNE1 CCNL1 CCT8L2 CD160 CD180 CD248 CD276 CD300LB CD5 CD79B CD9 CDC25B CDC25C CDC42EP2 CDC42SE2 CDCA4 CDCA7L CDH1 CDH12 CDH17 CDH18 CDH22 CDH26 CDH4 CDH5 CDH9 CDK18 CDK5RAP2 CDK5RAP3 CDRT15L2 CDYL2 CEBPG CELF5 CELSR1 CELSR2 CENPP CEP135 CEP15 CEP164 CEP170B CEP19 CEP290 CEP44 CEP89 CERS4 CFAP184 CFAP418 CFAP54 CFL2 CGGBP1 CHAC2 CHD6 CHD8 CHIT1 CHMP6 CHN1 CHPT1 CHRAC1 CHRM1 CHRNA4 CHST8 CHSY1 CIC CIITA CIMAP1A CIMIP1 CIT CIZ1 CLDN18 CLDN23 CLDN34 CLEC14A CLEC19A CLEC2A CLIC1 CLMN CLNK CLPTM1L CLRN1 CLSTN2 CLTC CLVS2 CLXN CMKLR1 CMSS1 CMTR2 CNBD1 CNNM4 CNOT3 CNTN1 CNTN2 CNTN4 CNTN6 CNTNAP5 CNTRL COG2 COG6 COG7 COL15A1 COL18A1 COL20A1 COL22A1 COL23A1 COL26A1 COL27A1 COL2A1 COL4A4 COL5A1 COL5A3 COL6A2 COL6A3 COMP COQ4 COQ8A COQ8B CORO2B COX4I1 COX6A1 COX6C COX8A COXFA4 CPAMD8 CPEB1 CPM CPNE7 CPNE9 CPT1C CPZ CRB2 CREBL2 CREG2 CRIM1 CRLF1 CRLF2 CROCC CRTAM CRX CRYBB3 CSDC2 CSMD3 CST1 CST4 CST6 CST7 CT83 CTCFL CTDP1 CTDSP2 CTIF CTNND2 CTNS CTSD CUEDC1 CUL4A CUX1 CUX2 CWH43 CXCR4 CYB561 CYBC1 CYP11A1 CYP11B2 CYP1B1 CYP26B1 CYP2B6 CYP2E1 CYP2J2 CYP4F3 CYP4F8 CYP7A1 CYRIA CYRIB CYS1 DAB2IP DAGLA DAOA DAP DAPK1 DBN1 DCAF4L2 DCAF7 DCAKD DCLRE1A DCSTAMP DCUN1D1 DDAH2 DDX18 DDX51 DDX56 DDX60 DECR1 DEFA5 DEFB115 DEGS2 DEK DENND1A DENND1B DENND2C DENND3 DEPDC1B DERL1 DET1 DGKD DGKG DGKZ DHCR7 DHFR DHTKD1 DICER1 DIO3 DIP2C DLEC1 DLG5 DLGAP1 DLGAP2 DLX6 DMAC1 DMRT2 DNAH14 DNAH17 DNAH5 DNAI1 DNAJB6 DNAJB8 DNAJC18 DOCK10 DOCK2 DOCK5 DOK1 DPEP1 DPF3 DPH7 DPM2 DPP6 DPP8 DPY19L1 DPY19L4 DPY30 DPYSL2 DRC7 DRD1 DROSHA DSCAML1 DTNBP1 DTWD1 DUSP1 DUSP26 DUSP5 DUSP8 DVL2 DYNLL2 DYNLRB2 DYRK1A DYSF E2F3 E2F6 E2F7 EAPP EBAG9 EBF2 EDEM3 EDN2 EDN3 EEF1A2 EEF2K EEF2KMT EEIG1 EFCC1 EFR3A EGLN3 EGR3 EHD2 EHD4 EHHADH EHMT1 EIF4A2 EIF4G1 EIF4G3 EIPR1 ELF4 ELFN1 ELN ELOB ELP1 ELP3 EMC10 EMILIN3 EML1 EML5 EMP1 EMX1 ENG ENGASE ENOX1 ENSA ENTPD2 EPB41L4B EPHA2 EPHA6 EPHA7 EPPK1 EPS15L1 EPX ERCC4 ERCC6L2 ERMP1 ESR1 ESRP1 ESRRA ESRRG ETFB ETV3 EVC EVC2 EVL EXD3 EXOC3L4 EXOC7 EXOSC8 EYA4 EZH2 F13B F2R F2RL1 F2RL3 FADD FAM110C FAM120C FAM124B FAM135B FAM153A FAM162A FAM168A FAM181A FAM204A FAM209B FAM20C FAM222A FAM241A FAM241B FAM3C FAM53A FAM78B FAM91A1 FAM9B FARSB FASN FASTKD2 FASTKD4 FBH1 FBL FBLN2 FBRSL1 FBXL5 FBXL7 FBXO11 FBXO17 FBXO21 FBXO27 FBXO33 FBXO46 FBXW11 FBXW2 FCGR2A FCMR FCRL4 FCRL6 FEZF2 FFAR4 FGD2 FGF13 FGF18 FGF3 FGF9 FGG FHOD3 FIBCD1 FIGN FIGNL2 FILIP1L FIMP1 FITM2 FKBP4 FLRT1 FLT4 FMN2 FNDC11 FNDC3B FOSL2 FOXD4L5 FOXI1 FOXI2 FOXK1 FOXL1 FOXN3 FRG2B FRMD1 FRMD4B FRZB FSCB FSCN2 FSD1L FSHB FSHR FTCD FTMT FXYD2 FXYD3 FZD1 FZD7 FZD8 G2E3 GABBR2 GABRG2 GABRP GADD45A GADL1 GALK1 GALNT3 GALNT4 GALNT5 GALNT7 GALNT9 GALP GALR1 GANAB GARIN6 GAS6 GATA3 GATA4 GATA5 GATA6 GATAD2B GATD3 GBE1 GCKR GCLC GDF6 GDPD4 GET4 GGCT GHRHR GLB1L2 GLDN GLI1 GLI2 GLRX GLRX3 GLYATL3 GMEB2 GMPPA GMPR GMPR2 GNA12 GNAI3 GNAS GOLM1 GOLT1A GOSR2 GP2 GP6 GPAA1 GPAT2 GPHB5 GPHRA GPIHBP1 GPR139 GPR17 GPR35 GPR37L1 GPR39 GPR4 GPR52 GPR68 GPRC5B GPRIN1 GPSM1 GRAMD4 GRAP GRAPL GRB14 GREB1 GREB1L GRHL2 GRHL3 GRIA1 GRID1 GRIFIN GRIK2 GRIK3 GRIN1 GRIN2A GRIP1 GRK2 GRM1 GRM3 GSE1 GSG1L GTF2A1 GTF2IRD1 GUCA1A GUCY1A2 GYPC GZMB H3-3B H3C13 H3C14 H4C2 H4C5 HAO1 HAS2 HBEGF HBP1 HCK HCRTR2 HDC HDDC2 HECA HECTD1 HECTD4 HECW2 HELZ HEMK1 HERC6 HES1 HEXIM1 HEY1 HHIPL1 HHIPL2 HHLA1 HINT1 HIPK3 HK3 HLA-DRA HMCN2 HMGCS2 HMGN4 HNF1A HNMT HNRNPAB HOMER3 HOMEZ HOXB1 HOXB3 HPCAL1 HRC HRK HS3ST1 HS3ST2 HS3ST4 HS3ST5 HS6ST1 HS6ST2 HSD11B1L HSD17B3 HSH2D HSPB1 HSPB8 HTRA3 HVCN1 HYDIN ICA1 ICAM2 ID4 IER2 IER3 IFRD1 IFT88 IGF1 IGF1R IGFBP4 IGFN1 IGHMBP2 IGSF3 IL10 IL11 IL12RB1 IL15RA IL17D IL17F IL17REL IL1A IL20 IL21R IL24 IL33R IL34 IL4R IL7 INAFM1 INAVA INF2 INHBB INMT INPP4B INPP5A INSIG1 INSM1 IPCEF1 IPO5 IQGAP2 IQSEC1 IQSEC3 IRAK1BP1 IRAK3 IRF2BPL IRF4 IRX1 IRX2 ISYNA1 ITGA10 ITGAX ITIH2 ITPKB ITPR3 ITSN2 IWS1 JAK3 JAKMIP1 JARID2 JPH1 JPH2 JPH3 JRK KALRN KANK1 KANSL3 KARS1 KASH5 KATNB1 KAZN KBTBD11 KBTBD8 KCMF1 KCNA2 KCNB1 KCNC2 KCNC3 KCND2 KCNE4 KCNF1 KCNG1 KCNH6 KCNH8 KCNIP1 KCNJ12 KCNJ15 KCNJ18 KCNK13 KCNK2 KCNK9 KCNQ1 KCNQ2 KCNS2 KCNS3 KCNT1 KCNV1 KCTD15 KCTD17 KCTD3 KDM2B KDM4B KDM4C KDM6B KDM8 KHDRBS2 KHDRBS3 KIAA0319 KIAA0319L KIAA0513 KIAA1614 KIAA1671 KIAA2013 KIDINS220 KIF12 KIF13A KIF14 KIF16B KIF17 KIF21B KIF26A KIF26B KIF2A KIF2B KLF11 KLF2 KLF4 KLF6 KLHDC3 KLHDC4 KLHL26 KLHL29 KLHL38 KLK1 KLK10 KLK12 KLK2 KLK5 KNDC1 KNG1 KPNB1 KRABD3 KREMEN1 KRT14 KRT18 KRT71 KRT77 KRT8 KRT80 KRT82 KRTAP5-11 KRTDAP KSR2 LAMA5 LAMB4 LAPTM4A LATS2 LBH LCE5A LCN12 LCN6 LDLRAD3 LDLRAD4 LEO1 LEP LFNG LGALS4 LGALS7 LGI4 LGMN LGR6 LHCGR LHPP LHX3 LHX5 LHX6 LILRA4 LIMK1 LINGO1 LMBRD1 LMCD1 LMF1 LMTK3 LMX1B LOC102724652 LOC389831 LOXHD1 LRATD2 LRFN4 LRFN5 LRP5 LRP8 LRPAP1 LRRC17 LRRC27 LRRC3 LRRC37A3 LRRC4C LRRC74A LRRK1 LRRK2 LRRN3 LSM14A LSM14B LSM3 LTA LTBP3 LY6D LY6G5B LY6H LYPD6 LYSMD1 MAB21L4 MACROD2 MACROH2A2 MAD1L1 MAEA MAF MAGEF1 MAN2B2 MAP1LC3B2 MAP2K3 MAP3K14 MAP7 MAPK11 MAPK13 MAPK15 MAPK6 MAPRE2 MARCHF1 MARCHF10 MARCHF9 MARVELD1 MARVELD3 MASP2 MATCAP2 MATN2 MAVS MBL2 MBOAT2 MBP MBTPS1 MC1R MC5R MCF2L MCFD2 MCM5 MCTP2 MCUB MDGA1 MDM4 ME3 MEAK7 MECOM MED13 MED16 MED27 MED30 MED9 MEF2A MEI4 MEIKIN MEIS3 MEMO1 MEP1A MEP1B MEPCE MESD METRNL METTL22 MEX3B MEX3D MGAT1 MGAT4C MGAT5B MGLL MGMT MICAL3 MICALL2 MINAR1 MINDY4 MINK1 MIPOL1 MISP MKLN1 MLC1 MLPH MLYCD MMD MMEL1 MMP14 MMP16 MMP17 MMP8 MMRN1 MN1 MOB4 MOK MON2 MORC3 MORF4L1 MORN5 MPC1 MPLKIP MPO MPP3 MPPED2 MRAP2 MRC2 MREG MRGPRF MROH1 MROH5 MRPL14 MRPL19 MRPL21 MRPL28 MRPL4 MRPL46 MRPL51 MRPS33 MS4A8 MSANTD1 MSANTD3 MSH2 MSI2 MSX2 MTERF1 MTHFD1 MTIF3 MTMR11 MTNR1B MTSS1 MUC12 MUC2 MUC20 MUC3A MUC4 MUC5B MUC6 MVK MXD4 MYB MYBPC2 MYBPC3 MYC MYEOV MYH10 MYH14 MYH7 MYL10 MYL12A MYL6 MYLIP MYLK MYO15B MYO18B MYO1G MYO1H MYO5A MYO7A MYO7B MYOF MYT1 MYT1L N4BP3 NAA35 NAA60 NAB2 NAIF1 NAT9 NATD1 NAV1 NBN NBPF15 NCALD NCAPG2 NCBP1 NCK2 NCKAP5 NCOR2 NDNF NDRG1 NDUFA10 NDUFS8 NECAB1 NECAB2 NECTIN1 NEDD1 NEDD9 NEFM NEK7 NELFCD NELL2 NEU4 NFASC NFATC2 NFE2L1 NGEF NHLH2 NHLRC2 NHLRC3 NIBAN2 NID1 NIFK NINL NIPAL2 NIPBL NIPSNAP3B NKAIN4 NKG7 NKX1-1 NKX6-2 NLGN4X NLRC3 NLRP1 NMNAT2 NNAT NOC4L NOG NOL11 NOL3 NOP56 NOS1 NOS3 NOTCH2 NOXRED1 NPAS1 NPAS4 NPBWR1 NPBWR2 NPEPL1 NPIPA7 NPSR1 NPTX1 NPTX2 NR1H2 NR2F2 NR5A1 NR5A2 NR6A1 NRARP NRGN NRIP1 NRSN1 NRXN1 NRXN2 NRXN3 NSG2 NSMCE3 NSMF NT5C1B NT5C2 NTAQ1 NTF3 NTMT1 NTN5 NTNG1 NTRK3 NTSR2 NUAK1 NUBP1 NUBPL NUCB1 NUCKS1 NUDCD1 NUDCD3 NUDT14 NUP210 NUP62 NWD1 NXN NXNL2 NXPH1 NXT1 NYNRIN OAZ2 OBP2B ODAD1 ODF1 OGDH OGFRL1 OLFM1 OLFML3 OMG ONECUT1 ONECUT3 OPA3 OPCML OPN1LW OPRK1 OPTC OR11H1 OR11H12 OR1F1 OR1N1 OR2AT4 OR4F29 OR4K5 OR6C75 OR7C1 OSR1 OTOF OTOP1 OTOS OTUB1 OTUD3 OTUD7A OTULINL OVCA2 OVOL2 OXR1 P2RY1 P2RY6 PABPC1 PACSIN1 PAEP PAK1 PALM PALM2AKAP2 PAM16 PANK2 PANX2 PAPPA PAQR5 PARD6G PARP10 PARP12 PARP8 PARVB PARVG PAX1 PAX2 PAX4 PBX3 PCARE PCBP1 PCGF3 PCK1 PCLO PCMTD1 PCMTD2 PCNX1 PCOLCE PCP4 PCSK2 PCSK6 PDCD6IP PDE10A PDE1C PDE2A PDE4DIP PDE6B PDE9A PDGFA PDGFC PDIA2 PDIA5 PDK4 PDP1 PDPR PDZRN4 PEAK1 PELO PERM1 PFKFB3 PFKL PGAM5 PGAP1 PGAP6 PGLYRP4 PGM2L1 PGPEP1L PHACTR3 PHOSPHO1 PHYKPL PIAS4 PIGG PIGU PIK3AP1 PIK3R6 PILRA PIMREG PIP5KL1 PITPNM1 PITRM1 PIWIL1 PKD1L2 PKHD1 PKIB PKP1 PKP2 PLA2G10 PLAAT5 PLB1 PLBD2 PLCG2 PLCL1 PLD4 PLEKHG1 PLEKHG4B PLEKHG7 PLEKHM2 PLOD2 PLXNA4 PLXNC1 PM20D1 PMEPA1 PMFBP1 PMP2 PNPLA1 PNPLA4 PNPLA7 PODNL1 POGZ POLA2 POLD1 POLE3 POLL POLR2A POLR2J POLR2J3 POLR2K POMT2 POP1 POTEG POTEH POU2F2 POU5F1B PPARD PPDPF PPIAL4D PPIC PPIP5K2 PPM1K PPM1L PPP1R13L PPP1R17 PPP1R21 PPP1R2B PPP1R37 PPP1R9A PPP2CA PPP2R2B PPP2R2C PPP2R3A PPP2R5C PPP4R4 PPP5C PPP6R3 PRCP PRDX4 PRELID2 PRELID3B PRELP PREX1 PRG4 PRICKLE2 PRIM2 PRIMA1 PRKAG2 PRKAR1B PRKAR2B PRKCB PRKCE PRKCQ PRKG1 PRKX PRLH PRLHR PRLR PRMT2 PRMT2IP PRMT6 PROSER2 PRPF3 PRPSAP2 PRR12 PRR16 PRR23E PRR5L PRR7 PRSS23 PRSS38 PRSS48 PRTN3 PSAP PSAT1 PSD2 PSD3 PSEN1 PSMB1 PSMB7 PSMC3 PSMC5 PSMD14 PSME4 PSMG1 PSTPIP1 PTCHD4 PTEN PTGER2 PTGFR PTGIS PTGR1 PTGS1 PTK2 PTN PTP4A3 PTPN1 PTPRC PTPRD PTPRG PTPRQ PTPRS PTRH2 PUS1 PVALB PWWP2A PXDN PXYLP1 PYCR1 QPCT QTGAL RAB11FIP3 RAB29 RAB37 RAB44 RAD51AP2 RAD51B RAET1L RALBP1 RALGAPA2 RANBP17 RAP1GAP RAP1GAP2 RAPGEF3 RAPGEF4 RAPGEF6 RAPGEFL1 RARA RARB RASA3 RASA4 RASA4B RASD2 RASEF RASGRF1 RASSF9 RAX2 RBBP6 RBFOX1 RBFOX3 RBL1 RBM19 RBM38 RBM4 RBMS2 RBSN RDH14 REDIC1 RFTN1 RFX2 RFXAP RGMA RGPD5 RGS10 RGS3 RGS9 RHPN1 RIIAD1 RIMBP2 RIMS2 RIN2 RIN3 RIOX2 RIPK2 RIPK4 RIPOR2 RIPOR3 RNASE1 RNASE12 RNASE4 RNASET2 RND3 RNF130 RNF182 RNF19A RNF213 RNF217 RNF223 RNF4 RNF43 RNFT2 RNPS1 ROPN1L RPA4 RPE RPEL1 RPH3AL RPL26 RPL32 RPL37A RPL39L RPS12 RPS15A RPS21 RPS26 RPS29 RPS9 RPTN RPTOR RRAS RSBN1 RSPH1 RSPO4 RTN1 RTP1 RTP3 RTP4 RUMY3 RUNX2 RUSC1 RXRA RYBP RYR1 S100A13 S100G SACS SALL2 SAMD5 SAMD7 SARDH SART1 SBK2 SBK3 SBNO2 SBSPON SCAF4 SCAF8 SCAMP3 SCAMP5 SCARA5 SCARB1 SCGB1C2 SCGB3A1 SCIMP SCN8A SCNN1A SCNN1G SCPEP1 SDC2 SDC3 SDC4 SDK1 SDK2 SDS SEC14L1 SEC14L3 SEC14L6 SECISBP2 SEL1L3 SEMA3A SEMA3C SEMA3D SEMA4D SEMA6B SEPTIN10 SEPTIN8 SEPTIN9 SERINC2 SERPINA12 SERPINA9 SERPINB1 SERPINE1 SERPINI2 SET SETD1A SFMBT2 SFSWAP SFT2D3 SFXN5 SGK1 SGSM1 SH2B2 SH2D1A SH3TC2 SH3YL1 SHANK2 SHC2 SHC3 SHH SHISAL1 SHTN1 SIAH3 SIGLEC12 SIGLEC15 SIL1 SIM1 SIN3A SIN3B SIRT4 SIRT5 SLC12A2 SLC12A5 SLC12A7 SLC13A5 SLC19A1 SLC22A12 SLC24A3 SLC25A24 SLC26A5 SLC26A7 SLC26A9 SLC27A4 SLC28A3 SLC2A1 SLC2A10 SLC2A12 SLC33A1 SLC35B3 SLC35F3 SLC35F4 SLC35H1 SLC37A3 SLC38A1 SLC38A8 SLC40A1 SLC41A1 SLC41A3 SLC44A4 SLC45A1 SLC45A3 SLC46A2 SLC50A1 SLC6A11 SLC6A15 SLC6A19 SLC6A3 SLC6A6 SLC71A2 SLC7A13 SLC7A8 SLC7A9 SLC8A1 SLC9A3 SLC9C2 SLCO3A1 SLIT1 SLURP1 SMAD3 SMARCD2 SMARCD3 SMARCE1 SMC6 SMG5 SMIM17 SMIM23 SMIM24 SMOC2 SMOX SMPD2 SMURF1 SNAI1 SNAP91 SNAPC3 SNAPC4 SNED1 SNN SNRPE SNTB1 SNTG2 SNW1 SNX16 SNX24 SNX25 SNX29 SNX33 SOAT2 SOBP SOCS1 SORBS2 SORCS2 SOX11 SOX13 SOX5 SOX8 SOX9 SP7 SPACDR SPATA2 SPATA3 SPATA31C1 SPATA31C2 SPATA31D4 SPATA33 SPDEF SPEF1 SPI1 SPIN1 SPINK4 SPNS3 SPPL2B SPRED2 SPRR4 SPRY3 SPTLC1 SPTLC3 SPTSSB SQLE SRGAP1 SRI SRL SRP14 SRRM4 SRSF3 SRSF5 SSH2 SSTR5 ST8SIA2 ST8SIA6 STAB2 STAG1 STAP2 STAT1 STC2 STK10 STMN2 STMND1 STPG4 STRBP STX2 STX8 STXBP6 STYX SUDS3 SULF2 SULT1A4 SULT2B1 SUMO1 SUN1 SUN2 SUPT20HL1 SUPT4H1 SURF1 SURF4 SV2A SV2B SVIL SYBU SYCE1 SYCP2 SYN2 SYN3 SYNDIG1 SYNE2 SYNE3 SYNGAP1 SYNJ2 SYNM SYNPR SYT1 SYT12 SYT2 SYT6 SYT8 TACO1 TAF1B TAF4 TAFA3 TAFA5 TANC2 TAPBP TARS1 TATDN2 TAX1BP1 TBC1D13 TBC1D16 TBC1D2 TBC1D22A TBC1D3E TBC1D7 TBCC TBKBP1 TBL1XR1 TBL2 TBX21 TBX5 TBXAS1 TCEA2 TCERG1L TCF20 TCF25 TCF7 TCF7L1 TCF7L2 TCFL5 TCP11 TDRD7 TDRKH TEAD1 TEC TECPR1 TECTA TEDC1 TELO2 TERT TET3 TEX2 TEX29 TEX47 TEX9 TFAP2C TFAP2D TFCP2L1 TFEB TFEC TFF1 TFPI TFR2 TGFA TGFB3 TGFBR1 THAP2 THBS1 THBS2 THEM4 THEM5 THOC5 THOC6 THOC7 THPO THY1 TIGD4 TIMELESS TIMM21 TIMM22 TIMP3 TINAG TIPARP TJP1 TLE1 TLE3 TLE4 TLK2 TM6SF1 TM7SF2 TMC2 TMC6 TMCO4 TMEM100 TMEM102 TMEM119 TMEM120B TMEM121 TMEM130 TMEM132B TMEM132D TMEM14A TMEM154 TMEM164 TMEM174 TMEM179 TMEM200A TMEM217 TMEM238 TMEM250 TMEM255B TMEM270 TMEM38B TMEM63A TMEM72 TMEM74 TMEM81 TMPRSS2 TNFAIP2 TNFRSF6B TNFRSF8 TNFSF12-TNFSF13 TNFSF18 TNIK TNIP3 TNNI1 TNPO2 TNR TNRC18 TNS3 TOB1 TOGARAM2 TOM1L1 TOMM40 TOP6BL TOR1A TOR1B TOR4A TOX2 TP53TG3 TP53TG3C TPBG TPBGL TPD52L1 TPO TPPP TPSD1 TPTE TRAF1 TRAPPC12 TRAPPC9 TRARG1 TRDMT1 TRERF1 TRIB1 TRIB2 TRIM2 TRIM32 TRIM33 TRIM38 TRIM55 TRIO TRPC4 TRPM2 TRPM4 TRPM7 TRPS1 TRPV3 TRPV4 TSC22D3 TSEN15 TSEN54 TSG101 TSHZ2 TSHZ3 TSKU TSLIG3B TSNARE1 TSPAN12 TSPAN17 TSPYL5 TTC7B TTC8 TTC9B TTN TUBA3C TUBB2A TUBB2B TUBB3 TUBB8 TVP23B TWIST2 TXLNG TYK2 UBA52 UBASH3A UBB UBE2E2 UBE2I UBE2K UBE2M UBE2QL1 UBE2V1 UBE3C UBL3 UBXN2B UCK1 UCKL1 UCP3 UNC5A UNC93B1 UNCX URAD URI1 UROC1 USH2A USP13 USP17L17 USP17L27 USP29 USP31 USP34 USP43 USP50 UTS2 UVRAG UVSSA VAC14 VAMP3 VAPA VAT1L VAV1 VAV2 VCX VCX2 VCX3B VGLL3 VGLL4 VIL1 VIPR2 VMP1 VPS13B VPS35L VPS37A VPS53 VPS72 VRK1 VSTM2B VWA5B1 VWC2 VWC2L WASF3 WASHC5 WBP2 WDR35 WDR45B WDR49 WDR5 WDR72 WDR73 WDR74 WDR75 WDSUB1 WFDC1 WFDC3 WIPF3 WIZ WNT11 WNT3A WNT7A WNT7B WRAP53 WSCD1 WSCD2 WTAP WTIP WWC1 WWOX XBP1 XCL1 XPO6 XRCC3 XYLT1 XYLT2 YBEY YIF1B YPEL2 YPEL3 YWHAQ YWHAZ ZAN ZAP70 ZAR1L ZBBX ZBED1 ZBP1 ZBTB18 ZBTB37 ZBTB38 ZBTB45 ZBTB7A ZBTB9 ZC3H11A ZC3H11D ZC3H14 ZC3H18 ZC3H6 ZC3H7A ZCCHC14 ZDHHC11 ZDHHC12 ZDHHC22 ZDHHC23 ZDHHC24 ZDHHC7 ZFAND6 ZFAT ZFHX3 ZFP36L1 ZFP36L2 ZFP37 ZFP64 ZFPM2 ZFTRAF1 ZG16B ZHX2 ZMYM5 ZNF16 ZNF185 ZNF229 ZNF254 ZNF285 ZNF292 ZNF347 ZNF354C ZNF367 ZNF397 ZNF414 ZNF423 ZNF462 ZNF467 ZNF469 ZNF486 ZNF516 ZNF536 ZNF563 ZNF572 ZNF579 ZNF592 ZNF595 ZNF596 ZNF618 ZNF652 ZNF687 ZNF700 ZNF704 ZNF707 ZNF710 ZNF716 ZNF717 ZNF735 ZNF747 ZNF786 ZNF787 ZNF831 ZNF90 ZNF92 ZNRF1 ZSWIM4
